Gene lists read by software from the paper's tables and supplementary files (Rummagene). Names were converted to human gene symbols, whatever the organism studied; row order is not kept.

Genes (8): FOS FOSL1 FOSL2 JUN JUNB JUND NFIX SMARCC1
Column: BLOODA_ADV-2026-019909-mmc2.xlsx-Table_S6-Unnamed_43

Genes (13): CTCF CTCFL GATA1 GATA2 GATA3 GATA5 GATA6 HOXB6 HOXB7 HOXB8 HOXC6 HOXD9 POU4F1
Column: BLOODA_ADV-2026-019909-mmc2.xlsx-Table_S6-Unnamed_44

Genes (28): ALX1 ALX4 ARID3B ARX CTCF CTCFL DMRT2 DRGX GATA1 GATA2 GATA3 GATA4 GATA5 GATA6 HOXB7 HOXB8 LHX1 LHX3 LHX5 MECOM NFATC4 NFIA NFIB NFIX POU4F1 POU4F2 POU4F3 PROP1
Column: BLOODA_ADV-2026-019909-mmc2.xlsx-Table_S6-Unnamed_45

Genes (41): BACH1 BACH2 BCL6 CIC CTCF CTCFL DMRT2 FOS FOSB FOSL1 FOSL2 GATA1 GATA2 GATA3 GATA4 GATA5 GATA6 HOXB4 HOXB6 HOXB7 HOXB8 HOXC5 JDP2 JUN JUNB JUND MAFF MAFG MAFK MECOM NFE2 NFE2L2 NFIA NFIB NFIX POU4F1 POU4F2 POU4F3 POU6F1 PROP1 SMARCC1
Column: BLOODA_ADV-2026-019909-mmc2.xlsx-Table_S6-Unnamed_46

Genes (111): ALX1 ALX4 ARID3B ARID5A ARX BACH1 BACH2 BARX1 BCL6 CDX4 CIC CTCF CTCFL DBX2 DCX DMRT2 DNMT1 DRGX FOS FOSL1 FOSL2 FOXD2 FOXF2 GATA1 GATA2 GATA3 GATA4 GATA5 GATA6 HIVEP1 HIVEP3 HLX HNF1A HNF1B HOXA13 HOXA4 HOXA6 HOXB13 HOXB4 HOXB5 HOXB6 HOXB7 HOXB8 HOXB9 HOXC13 HOXC5 HOXC6 HOXC8 HOXC9 HOXD3 HOXD8 HOXD9 IKZF1 IKZF4 JDP2 JUN JUNB JUND LHX1 LHX3 LHX5 LMX1A LMX1B MAFF MAFG MAFK MBD2 MECOM MECP2 MIXL1 MNX1 NFATC1 NFATC2 NFATC3 NFATC4 NFE2 NFE2L2 NFIA NFIB NFIC NFIX NFKB1 NR0B1 NRL PHOX2A PHOX2B PITX3 POU4F1 POU4F2 POU4F3 POU6F1 PRDM16 PROP1 RAX REL SMARCC1 SOX3 STAT1 STAT3 STAT4 STAT5B STAT6 TEAD1 TEAD4 TEF UNCX VENTX VTN ZFHX2 ZFHX3 ZNF384
Column: BLOODA_ADV-2026-019909-mmc2.xlsx-Table_S6-Unnamed_47

Genes (15): CTCF CTCFL GATA1 GATA2 GATA3 GATA5 GATA6 HOXB6 HOXB7 HOXB8 HOXC6 HOXD9 NFIX POU6F1 RFX3
Column: BLOODA_ADV-2026-019909-mmc2.xlsx-Table_S6-Unnamed_48

Genes (25): CTCF CTCFL DMRT2 GATA1 GATA2 GATA3 GATA4 GATA5 GATA6 HOXB6 HOXB7 HOXB8 HOXC6 HOXD9 LHX3 MECOM NFATC4 NFIA NFIB NFIX POU4F1 POU4F2 POU4F3 POU6F1 PROP1
Column: BLOODA_ADV-2026-019909-mmc2.xlsx-Table_S6-Unnamed_49

Genes (15): ELF2 HOXD9 IRF2 IRF3 IRF8 NFATC1 NFATC4 NFIA NFIB NFIC NFIX PRDM1 SNAI1 TWIST1 ZNF683
Column: BLOODA_ADV-2026-019909-mmc2.xlsx-Table_S6-Unnamed_50

Genes (1431): A2M AADAT ABCA2 ABCA9 ABCC4 ABCC5 ABCG1 ABHD6 ABI3 ABLIM1 ABR ACE ACKR3 ACVR2A ACVRL1 ACY1 ACYP1 ADAM12 ADAM28 ADAM7 ADAMTS15 ADAMTS3 ADAR ADGRA2 ADGRD1 ADGRG3 ADGRG6 ADGRL3 ADORA2B ADPRS ADRA2A ADRB1 AEBP1 AFF3 AFMID AGBL2 AGO2 AGTPBP1 AIF1L AIRE AK7 AK9 AKAP6 AKR1E2 AKT1 ALOX12 ALOX12B ALS2CL ANKRD18A ANKRD18B ANKRD22 ANKRD33 ANKRD42 ANKRD45 ANKRD9 ANO5 ANTXR2 AOAH AP1B1 AP1M1 AP4M1 APAF1 APC APCDD1 APEX1 APLNR APOBEC3A APOBEC3H APOC1 APOC2 APOD APOE APOL1 APOL6 APP APRT AQP10 AQP8 ARAP2 ARF4 ARFGEF2 ARHGAP18 ARHGEF15 ARL15 ARL5C ARPP21 ARRDC2 ARSI ART4 ASCL2 ASF1A ASIC4 ASPHD1 ASXL3 ATG4D ATOH1 ATP13A2 ATP2A3 ATXN2 AVP AZU1 B3GNT2 B3GNT5 B3GNT6 B3GNT7 BAALC BACE2 BAIAP3 BANP BAZ1B BCAT1 BCL3 BCR BHLHE22 BHLHE23 BHLHE40 BIRC5 BLK BLNK BMP2K BMP8B BOLA3 BRD2 BRD7 BTG2 BTLA C10orf71 C11orf21 C11orf24 C15orf62 C16orf54 C1orf87 C3 C3orf80 C7orf25 CA2 CA6 CABIN1 CABP5 CACNA2D2 CADM1 CALHM1 CAMP CAND1 CAND2 CAPN1 CAPZA2 CARD19 CASP1 CASP7 CASS4 CASTOR1 CAT CBFA2T3 CBLL1 CC2D2A CCDC141 CCDC154 CCDC167 CCDC187 CCDC85B CCDC87 CCDC88B CCL25 CCL3 CCL3L3 CCND1 CCR1 CCR2 CCR4 CCR7 CCRL2 CCT6B CD101 CD180 CD19 CD1B CD1D CD1E CD226 CD248 CD27 CD28 CD300A CD300C CD300LB CD300LD CD300LF CD34 CD38 CD48 CD53 CD59 CD6 CD69 CD7 CD72 CD79A CD79B CD93 CDC42BPA CDC42BPB CDC42EP4 CDCP1 CDH17 CDK15 CDK18 CDK9 CDKN2D CEACAM21 CEACAM4 CEBPA CEBPE CELSR3 CEP97 CERK CFAP97 CFD CHMP4B CHMP7 CHRM2 CHRM3 CHRNA6 CHST15 CHST8 CHURC1-FNTB CIMIP4 CKS2 CLCN1 CLDN20 CLEC12A CLEC14A CLEC17A CLEC4A CLEC4D CLEC4G CLIC3 CLIP2 CLMB CLMP CLNK CLP1 CLPB CLVS1 CMKLR1 CMTM5 CNKSR3 CNR2 CNRIP1 CNTNAP5 CNTRL COA7 COG1 COL18A1 COL23A1 COL2A1 COL5A1 COL6A5 COLEC11 COLGALT1 COMMD7 CORO1A COX5A CPA3 CPA6 CPXM1 CREB3L3 CRHBP CRIM1 CRISPLD2 CSF1R CSF2RB CSF3 CSF3R CSK CTCFL CTDSP1 CTNND1 CTSV CTU1 CUEDC1 CXADR CXCR4 CYB561 CYBC1 CYGB CYP24A1 CYP26A1 DACH1 DAPP1 DCLRE1B DCTD DDHD2 DDIT4 DDX39A DEK DENND2D DENND4B DEPP1 DGKE DGKG DHRS11 DIO3 DKK1 DLD DLEU7 DLL4 DLX1 DMRTA1 DNAH1 DNAJB2 DNAJB8 DNAJC1 DNAJC16 DNAJC27 DNASE1L3 DNMT3B DNPEP DOCK7 DOK3 DPEP2 DPPA3 DPYSL3 DPYSL5 DRC11 DRC11L DRC7 DSCAML1 DTNBP1 DTWD2 DUSP2 DUSP4 E2F8 ECE1 EDDM13 EDDM3B EDEM1 EDN3 EED EFCAB12 EFS EGFL7 EGR1 EHD1 EHD2 EHF EIF4EBP1 ELF3 ELK3 ELL2 ELN EMC6 EMP1 EMSY EMX2 ENG ENTREP2 ENY2 EPB41L4A EPCIP EPHA1 EPHA3 EPHB4 EPHB6 EPHX4 EPOR ERC2 EREG ERLIN2 ERLN ERN1 ESPNL ESYT2 ETV3L EVA1C EVI2A EXOC3L4 F11R F2R F2RL2 F3 FADS1 FADS3 FAM111B FAM163A FAM163B FAM171A1 FAM20C FAM78A FBLN2 FBXL18 FBXO17 FBXO5 FCMR FCN1 FECH FER FERMT3 FGD4 FGF21 FGF9 FGFR1 FGFR2 FGFR3 FHAD1 FIBCD1 FKBP1B FKBP8 FLI1 FLRT2 FLT1 FLVCR1 FOS FOSL2 FOXB1 FOXJ2 FOXO1 FPR2 FRRS1 FST FUOM FUT7 FXYD2 FXYD7 FZD2 FZD7 G0S2 GABRG1 GADD45G GAL3ST4 GALC GALM GALNT17 GALNT3 GAPDHS GAPT GAR1 GAS2L1 GAS7 GATA2 GATA5 GBP1 GBP3 GBP4 GCSAM GDAP1 GDF2 GDF3 GDPD4 GFI1 GFI1B GFOD1 GFRA1 GFRA3 GIMAP2 GIMAP7 GIMAP8 GJB3 GJC3 GLG1 GLIPR1 GLIS1 GMPPA GMPR GNG12 GNG3 GNPDA1 GP1BA GP1BB GP5 GP9 GPM6A GPR12 GPR132 GPR137 GPR148 GPR85 GPRIN3 GPSM1 GPX2 GRAMD1B GRTP1 GSDMB GTPBP2 GTPBP4 GUCY1A1 GUCY1B1 GYPA GYPB GYPE GZMA H2AC4 H2AC8 H2BC14 H2BC26 H2BC4 H2BC5 H2BC7 H4C5 H6PD HAAO HACD1 HADHA HAL HBS1L HCAR3 HCK HCRTR1 HDAC7 HDDC3 HDHD3 HERC1 HERPUD2 HES1 HGF HHEX HHIP HINT3 HIVEP2 HLA-DMB HLF HLX HMBS HMGA1 HMHB1 HNMT HNRNPD HNRNPLL HOMER3 HOXA6 HOXB2 HOXB9 HPGD HPN HRH2 HS3ST3B1 HSBP1 HSD3B7 HSPA12B HSPA1A HSPA1B HSPB1 HSPG2 HTR1B HTRA2 ICAM1 ICAM2 ICAM5 ID3 ID4 IFI30 IFITM1 IFITM10 IFITM3 IGF2BP1 IGFLR1 IGLL1 IGLL5 IGSF10 IKBKB IL11 IL12RB1 IL12RB2 IL13 IL15 IL15RA IL17RA IL18R1 IL18RAP IL1B IL1R1 IL2 IL21R IL2RB IL4 IL7 ILF3 ILKAP ING4 INHBA INO80E INSIG2 INTS1 INTS5 IQCE IQCF2 IQCN IQSEC1 IRF4 IRF8 IRS1 IRX5 ISCA1 ITGA2B ITGA4 ITGA6 ITGAD ITGAL ITGAX ITPRID2 ITSN2 IZUMO1 IZUMO4 JAK3 JAML JDP2 JPH2 JUND KAT2B KBTBD11 KBTBD4 KCNA2 KCNA3 KCNA5 KCNJ12 KCNJ2 KCNMA1 KCNQ1 KCNQ3 KCNQ4 KCNRG KCNS3 KCTD15 KCTD7 KDF1 KDR KHDRBS2 KHNYN KIAA0232 KIAA1217 KIF25 KIRREL1 KLF10 KLF15 KLF3 KLHDC7B KLHL3 KLRF2 KRT2 KRT3 KRT72 KRT77 KRT80 KRTAP10-6 LAMA1 LAMC3 LAPTM5 LARGE2 LAX1 LBH LBHD1 LCK LCN6 LDLR LEF1 LENG9 LEP LETM2 LFNG LGMN LGR4 LIF LILRA1 LILRA4 LILRA5 LIMA1 LIMD1 LIN28B LOXL1 LPAR1 LPAR5 LPGAT1 LRATD1 LRIG2 LRP1 LRP2 LRRC10 LRRC23 LRRC25 LRRC32 LRRC39 LRRC3B LRRC7 LRRC75A LRRFIP1 LRRIQ4 LRRN2 LRTM2 LSP1 LY6G6C LY75 LY86 LY9 LY96 LYPD6B LZTFL1 MACC1 MACROD1 MADD MAF MAGI2 MAGI3 MAK MAN2A2 MAN2B2 MAP1LC3B2 MAP3K6 MAP9 MAPKAPK3 MARCHF10 MARCKSL1 MARCO MARK1 MCEMP1 MCM4 MCTP1 MCTP2 MDM4 MECOM MED18 MEDAG MEF2A MEIS2 MESP2 METTL27 MFAP2 MFAP4 MFF MFSD2B MGAT3 MGAT5 MGMT MINPP1 MITF MKNK2 MLC1 MLEC MLXIP MMP16 MMP19 MMP23B MN1 MPEG1 MPL MPO MPP7 MRAP2 MRC1 MRC2 MRGPRX2 MRM1 MROH6 MRPS23 MS4A1 MS4A14 MS4A15 MS4A2 MSANTD1 MSS51 MSX1 MTA3 MTHFD1 MTHFD2 MTURN MUC1 MX2 MYBPH MYBPHL MYC MYH10 MYH7 MYO1B MYO1C MYO1F MYO1H MYO3B MYO5C MYOM2 MZB1 NAA80 NAGA NAGK NANOS1 NAPEPLD NAT10 NBEAL2 NCALD NCAM1 NCBP2AS2 NCF2 NCF4 NCKAP1 NCLN NCMAP NCOA4 NCOR2 NCR2 NDEL1 NDFIP1 NDUFA3 NDUFS2 NECTIN1 NEDD4L NEDD9 NEFH NEIL1 NEK6 NEK8 NENF NET1 NETO1 NEUROG1 NFATC1 NFATC2 NFIC NHERF1 NIBAN3 NID1 NIPSNAP1 NIPSNAP3A NKG7 NKX2-3 NKX3-2 NLRC5 NLRP12 NLRP3 NMU NOG NPBWR2 NPPC NPTX2 NPY NQO2 NR0B2 NR3C1 NRG3 NSG1 NSUN7 NT5M NTMT1 NUAK1 NUBPL NUCLEOLIN NUDT7 NUP160 NXNL2 NXPH2 OAS2 OAT OLIG1 OPA1 OPCML OPRK1 OPRL1 OR10V1 OR4D1 OR4D10 OR52D1 OR5A2 OR6P1 OR6S1 OSM OXER1 OXT P2RX1 P3H1 PADI2 PALD1 PALM3 PANK2 PAQR4 PARP2 PARP8 PAX5 PCDH12 PCDH15 PCDH9 PCED1B PDCD1 PDCD4 PDE10A PDE1A PDE3A PDE4C PDE7A PDE9A PDGFA PDGFRB PDP1 PDZD8 PDZK1IP1 PELI3 PGA3 PGBD5 PGGHG PGLYRP2 PHF19 PHF23 PHLDA3 PIK3AP1 PIK3R5 PIK3R6 PIP5K1B PITHD1 PITPNA PKHD1L1 PKLR PKMYT1 PLA2G2A PLAAT5 PLAT PLAU PLBD2 PLCL2 PLD1 PLD4 PLEKHG1 PLK2 PLPP4 PLPPR3 PLPPR5 PLTP PLXNB2 PLXNC1 PLXND1 PM20D2 PNN POGK POLR2H POLR3B POU2F2 PPARGC1A PPCDC PPFIBP2 PPM1A PPM1F PPM1H PPM1M PPOX PPP1R12B PPP1R14B PPP1R14C PPP1R16B PRAG1 PRCD PRDM1 PRDM11 PRDM12 PRDM16 PRF1 PRG2 PRIM1 PRKAB1 PRKAR1A PRKD2 PRMT2IP PRND PROC PROCA1 PROK1 PROM1 PRPF38A PRR18 PRR5 PRSS36 PRTN3 PSAP PSMB9 PTCHD4 PTGDS PTGFRN PTGS1 PTK2 PTMA PTMS PTPN6 PTPRE PTPRF PTPRM PURG PVR PXDC1 PXDN PYGM QPCT QPRT QTMAN RAB11FIP1 RAB17 RAB21 RAB27B RAB31 RAB3GAP1 RAB3IL1 RAB42 RAB44 RABGGTA RABGGTB RAC2 RAD51AP2 RAD54L RADIL RARA RASD1 RASIP1 RASSF10 RASSF8 RAVER1 RB1 RBM47 RBMS1 RBMS2 RCC1 RCSD1 RETREG1 RFX1 RFX8 RGS13 RHAG RHBDD2 RHBDD3 RHO RHOQ RHPN2 RILP RIN1 RINL RIPOR2 RIPOR3 RMDN3 RNASE1 RNASE12 RNASE2 RNASE3 RNASE6 RNASEH2B RNF123 RNF14 RNF215 RNPEPL1 ROPN1L RORB RPL10L RPN1 RRAGD RRM2 RRP1B RSAD2 RSPH9 RTN3 RTN4 RTN4RL2 RTP4 RTP5 RUNX2 RUNX3 RUSF1 RYR3 S100A10 S100A11 S100A12 S100A9 S100Z S1PR1 S1PR3 S1PR5 SACK1A SACK1D SACK1F SAMSN1 SAP130 SAXO5 SAXO6 SCARB1 SCFD1 SCGN SCHIP1 SCIMP SCML4 SCN3A SCNN1A SCRT1 SCT SCTR SCYL1 SDK2 SDSL SEC14L1 SEC14L2 SECTM1 SELENOP SELP SELPLG SEMA3C SEMA3D SEMA4D SEMA6C SEMG1 SEPTIN5 SERF2 SERHL2 SERP2 SERPINA1 SERPINE1 SETBP1 SETD1B SFMBT2 SFRP5 SFTPA1 SGIP1 SH2D3A SH2D3C SH3BGRL2 SH3BP1 SH3BP4 SH3D19 SH3GL3 SHOC2 SHTN1 SIGLEC10 SIGLEC12 SIGLEC8 SIRPB1 SIRPB2 SIRPD SIRT7 SKAP1 SLAMF1 SLAMF9 SLC12A7 SLC14A1 SLC15A3 SLC16A11 SLC16A14 SLC16A3 SLC16A6 SLC17A9 SLC18A2 SLC1A5 SLC20A1 SLC22A11 SLC22A16 SLC22A23 SLC22A4 SLC23A1 SLC25A37 SLC2A12 SLC2A14 SLC2A3 SLC30A7 SLC35B1 SLC35B2 SLC38A8 SLC39A10 SLC39A3 SLC39A4 SLC44A1 SLC45A3 SLC67A1 SLC6A19 SLC6A3 SLC9A1 SLC9C1 SLCO4C1 SLPI SMAD7 SMARCA2 SMIM12 SMIM33 SMIM35 SMIM5 SMLR1 SMOX SMPD1 SMTNL2 SNAI1 SNAPC2 SNED1 SNX21 SNX25 SOCS1 SOCS3 SOX1 SOX21 SOX8 SP110 SP140L SP8 SPAG6 SPDYC SPEF1 SPI1 SPINK2 SPMIP3 SPNS1 SPNS2 SPNS3 SPOCK2 SPON1 SPR SPRED1 SPRED2 SPTA1 SPTB SPTBN1 SPTBN4 SPTBN5 SPZ1 SRF SRPK2 SRRM2 SRSF3 SS18L2 SSNA1 SSTR3 ST18 ST3GAL5 ST6GAL2 ST6GALNAC4 ST6GALNAC6 STAC STAR STEAP3 STEAP4 STK11 STK40 STMP1 STON2 STRBP STUM STX1A STXBP6 SUCLG2 SULF2 SVIL SWAP70 SYDE2 SYNDIG1 SYNGR1 SYTL1 TADA2B TAF1B TAFA5 TAL1 TAMALIN TBATA TBC1D1 TBC1D14 TBC1D4 TBX18 TBX20 TCF15 TCF7L2 TEK TENT5B TESPA1 TFR2 TGM2 TGOLN2 TGS1 THBD THRAP3 THUMPD2 TIFAB TIGD3 TINAGL1 TLCD4-RWDD3 TLDC2 TLE1 TLE2 TLL1 TLR4 TLR5 TLR6 TLR9 TLX3 TM4SF19 TMC6 TMC8 TMEM108 TMEM109 TMEM119 TMEM121B TMEM131L TMEM198 TMEM200A TMEM205 TMEM212 TMEM221 TMEM225 TMEM248 TMEM273 TMEM51 TMEM65 TMEM71 TMEM72 TMEM87B TMEM91 TMEM98 TMPRSS11F TMPRSS3 TNFAIP2 TNFAIP8 TNFRSF10B TNFRSF10D TNFRSF13B TNFRSF14 TNFRSF18 TNFRSF19 TNFRSF1B TNFRSF4 TNFRSF6B TNFSF15 TNFSF8 TNFSF9 TNNI2 TNRC6C TNS1 TOLLIP TOP1MT TOP2A TOPORS TP53BP2 TP53RK TRAPPC10 TRAPPC2L TRAPPC5 TRAT1 TRDMT1 TREM1 TREML2 TRH TRIB2 TRIL TRIM14 TRIM15 TRIM36 TRIM58 TRIM63 TRIM67 TRIM71 TRMT112 TRMT9B TRPM4 TSHZ3 TSPAN18 TSPOAP1 TTI2 TTLL10 TTR TTYH2 TUBB1 TUBB6 TXLNB TXNDC11 TXNDC2 TYMP UBASH3A UBC UBE2E2 UBE2QL1 UBXN10 UBXN4 UCP3 UGT2A3 UMODL1 UNC119 USP20 USP35 USP6NL UST UTP25 VCL VEGFA VILL VNN1 VPREB1 VPS33B VSIR VSTM1 VSTM5 VWA1 VWA5B2 VWF WDR49 WDR81 WEE1 WFS1 WNT5B WNT9A WWTR1 XAF1 XKR4 YARS1 ZBP1 ZBTB18 ZBTB7B ZDHHC22 ZEB1 ZFP36L2 ZFP90 ZMYND15 ZMYND8 ZNF138 ZNF175 ZNF276 ZNF282 ZNF366 ZNF385A ZNF425 ZNF462 ZNF48 ZNF503 ZNF556 ZNF593OS ZNF641 ZNF652 ZNF672 ZNF688 ZNF70 ZNF703 ZNF726 ZNF732 ZNF746 ZNF804A ZNF99 ZP1 ZPBP ZRANB1 ZSCAN10 ZSCAN22
Column: BLOODA_ADV-2026-019909-mmc2.xlsx-Table_S9-Unnamed_3

Genes (1427): A2M AADAT ABCA2 ABCA9 ABCC4 ABCC5 ABCG1 ABHD6 ABI3 ABLIM1 ABR ACE ACKR3 ACVR2A ACVRL1 ACY1 ACYP1 ADAM12 ADAM28 ADAM7 ADAMTS15 ADAMTS3 ADAR ADGRA2 ADGRD1 ADGRG3 ADGRG6 ADGRL3 ADORA2B ADPRS ADRA2A ADRB1 AEBP1 AFF3 AFMID AGBL2 AGO2 AGTPBP1 AIF1L AIRE AK7 AK9 AKAP6 AKR1E2 AKT1 ALOX12 ALOX12B ALS2CL ANKRD18A ANKRD18B ANKRD22 ANKRD33 ANKRD42 ANKRD45 ANKRD9 ANO5 ANTXR2 AOAH AP1B1 AP1M1 AP4M1 APAF1 APC APCDD1 APEX1 APLNR APOBEC3A APOBEC3H APOC1 APOC2 APOD APOE APOL1 APOL6 APP APRT AQP10 AQP8 ARAP2 ARF4 ARFGEF2 ARHGAP18 ARHGEF15 ARL15 ARL5C ARPP21 ARRDC2 ARSI ART4 ASCL2 ASF1A ASIC4 ASPHD1 ASXL3 ATG4D ATOH1 ATP13A2 ATP2A3 ATXN2 AVP AZU1 B3GNT2 B3GNT5 B3GNT6 B3GNT7 BAALC BACE2 BAIAP3 BANP BAZ1B BCAT1 BCL3 BCR BHLHE22 BHLHE23 BHLHE40 BIRC5 BLK BLNK BMP2K BMP8B BOLA3 BRD2 BRD7 BTG2 BTLA C10orf71 C11orf21 C11orf24 C15orf62 C16orf54 C1orf87 C3 C3orf80 C7orf25 CA2 CA6 CABIN1 CABP5 CACNA2D2 CADM1 CALHM1 CAMP CAND1 CAND2 CAPN1 CAPZA2 CARD19 CASP1 CASP7 CASS4 CASTOR1 CAT CBFA2T3 CBLL1 CC2D2A CCDC141 CCDC154 CCDC167 CCDC187 CCDC85B CCDC87 CCDC88B CCL25 CCL3 CCL3L3 CCND1 CCR1 CCR2 CCR4 CCR7 CCRL2 CCT6B CD101 CD180 CD19 CD1B CD1D CD1E CD226 CD248 CD27 CD28 CD300A CD300C CD300LB CD300LD CD300LF CD34 CD38 CD48 CD53 CD59 CD6 CD69 CD7 CD72 CD79A CD79B CD93 CDC42BPA CDC42BPB CDC42EP4 CDCP1 CDH17 CDK15 CDK18 CDK9 CDKN2D CEACAM21 CEACAM4 CEBPA CEBPE CELSR3 CEP97 CERK CFAP97 CFD CHMP4B CHMP7 CHRM2 CHRM3 CHRNA6 CHST15 CHST8 CHURC1-FNTB CIMIP4 CKS2 CLCN1 CLDN20 CLEC12A CLEC14A CLEC17A CLEC4A CLEC4D CLEC4G CLIC3 CLIP2 CLMB CLMP CLNK CLP1 CLPB CLVS1 CMKLR1 CMTM5 CNKSR3 CNR2 CNRIP1 CNTNAP5 CNTRL COA7 COG1 COL18A1 COL23A1 COL2A1 COL5A1 COL6A5 COLEC11 COLGALT1 COMMD7 CORO1A COX5A CPA3 CPA6 CPXM1 CREB3L3 CRHBP CRIM1 CRISPLD2 CSF1R CSF2RB CSF3 CSF3R CSK CTCFL CTDSP1 CTNND1 CTSV CTU1 CUEDC1 CXADR CXCR4 CYB561 CYBC1 CYGB CYP24A1 CYP26A1 DACH1 DAPP1 DCLRE1B DCTD DDHD2 DDIT4 DDX39A DEK DENND2D DENND4B DEPP1 DGKE DGKG DHRS11 DIO3 DKK1 DLD DLEU7 DLL4 DLX1 DMRTA1 DNAH1 DNAJB2 DNAJB8 DNAJC1 DNAJC16 DNAJC27 DNASE1L3 DNMT3B DNPEP DOCK7 DOK3 DPEP2 DPPA3 DPYSL3 DPYSL5 DRC11 DRC11L DRC7 DSCAML1 DTNBP1 DTWD2 DUSP2 DUSP4 E2F8 ECE1 EDDM3B EDEM1 EDN3 EED EFCAB12 EFS EGFL7 EGR1 EHD1 EHD2 EHF EIF4EBP1 ELF3 ELK3 ELL2 ELN EMC6 EMP1 EMSY EMX2 ENG ENTREP2 ENY2 EPB41L4A EPCIP EPHA1 EPHA3 EPHB4 EPHB6 EPHX4 EPOR ERC2 EREG ERLIN2 ERLN ERN1 ESPNL ESYT2 ETV3L EVA1C EVI2A EXOC3L4 F11R F2R F2RL2 F3 FADS1 FADS3 FAM111B FAM163A FAM163B FAM171A1 FAM20C FAM78A FBLN2 FBXL18 FBXO17 FBXO5 FCMR FCN1 FECH FER FERMT3 FGD4 FGF21 FGF9 FGFR1 FGFR2 FGFR3 FHAD1 FIBCD1 FKBP1B FKBP8 FLI1 FLRT2 FLT1 FLVCR1 FOS FOSL2 FOXB1 FOXJ2 FOXO1 FPR2 FRRS1 FST FUOM FUT7 FXYD2 FXYD7 FZD2 FZD7 G0S2 GABRG1 GADD45G GAL3ST4 GALC GALM GALNT17 GALNT3 GAPDHS GAPT GAR1 GAS2L1 GAS7 GATA2 GATA5 GBP1 GBP3 GBP4 GCSAM GDAP1 GDF2 GDF3 GDPD4 GFI1 GFI1B GFOD1 GFRA1 GFRA3 GIMAP2 GIMAP7 GIMAP8 GJB3 GJC3 GLG1 GLIPR1 GLIS1 GMPPA GMPR GNG12 GNG3 GNPDA1 GP1BA GP1BB GP5 GP9 GPM6A GPR12 GPR132 GPR137 GPR148 GPR85 GPRIN3 GPSM1 GPX2 GRAMD1B GRTP1 GSDMB GTPBP2 GTPBP4 GUCY1A1 GUCY1B1 GYPA GYPB GYPE GZMA H2AC4 H2AC8 H2BC14 H2BC26 H2BC5 H3C3 H4C5 H6PD HAAO HACD1 HADHA HAL HBS1L HCAR3 HCK HCRTR1 HDAC7 HDDC3 HDHD3 HERC1 HERPUD2 HES1 HGF HHEX HHIP HINT3 HIVEP2 HLA-DMB HLF HLX HMBS HMGA1 HMHB1 HNMT HNRNPD HNRNPLL HOMER3 HOXA6 HOXB2 HOXB9 HPGD HPN HRH2 HS3ST3B1 HSBP1 HSD3B7 HSPA12B HSPA1A HSPA1B HSPB1 HSPG2 HTR1B HTRA2 ICAM1 ICAM2 ICAM5 ID3 ID4 IFI30 IFITM1 IFITM10 IFITM3 IGF2BP1 IGFLR1 IGLL1 IGLL5 IGSF10 IKBKB IL11 IL12RB1 IL12RB2 IL13 IL15 IL15RA IL17RA IL18R1 IL18RAP IL1B IL1R1 IL2 IL21R IL2RB IL4 IL7 ILF3 ILKAP ING4 INHBA INO80E INSIG2 INTS1 INTS5 IQCE IQCF2 IQCN IQSEC1 IRF4 IRF8 IRS1 IRX5 ISCA1 ITGA2B ITGA4 ITGA6 ITGAD ITGAL ITGAX ITPRID2 ITSN2 IZUMO1 IZUMO4 JAK3 JAML JDP2 JPH2 JUND KAT2B KBTBD11 KBTBD4 KCNA2 KCNA3 KCNA5 KCNJ12 KCNJ2 KCNMA1 KCNQ1 KCNQ3 KCNQ4 KCNRG KCNS3 KCTD15 KCTD7 KDF1 KDR KHDRBS2 KHNYN KIAA0232 KIAA1217 KIF25 KIRREL1 KLF10 KLF15 KLF3 KLHDC7B KLHL3 KLRF2 KRT2 KRT3 KRT72 KRT77 KRT80 KRTAP10-6 LAMA1 LAMC3 LAPTM5 LARGE2 LAX1 LBH LBHD1 LCK LCN6 LDLR LEF1 LENG9 LEP LETM2 LFNG LGMN LGR4 LIF LILRA1 LILRA4 LILRA5 LIMA1 LIMD1 LIN28B LOXL1 LPAR1 LPAR5 LPGAT1 LRATD1 LRIG2 LRP1 LRP2 LRRC10 LRRC23 LRRC25 LRRC32 LRRC39 LRRC3B LRRC7 LRRC75A LRRFIP1 LRRIQ4 LRRN2 LRTM2 LSP1 LY6G6C LY75 LY86 LY9 LY96 LYPD6B LZTFL1 MACC1 MACROD1 MADD MAF MAGI2 MAGI3 MAK MAN2A2 MAN2B2 MAP1LC3B2 MAP3K6 MAP9 MAPKAPK3 MARCHF10 MARCKSL1 MARCO MARK1 MCEMP1 MCM4 MCTP1 MCTP2 MDM4 MECOM MED18 MEDAG MEF2A MEF2B MEIS2 MESP2 METTL27 MFAP2 MFAP4 MFF MFSD2B MGAT3 MGAT5 MGMT MICOS10-NBL1 MINPP1 MITF MKNK2 MLC1 MLEC MLXIP MMP16 MMP19 MMP23B MN1 MPEG1 MPL MPO MPP7 MRAP2 MRC1 MRC2 MRGPRX2 MRM1 MROH6 MRPS23 MS4A1 MS4A14 MS4A15 MS4A2 MSANTD1 MSS51 MSX1 MTA3 MTHFD1 MTHFD2 MTURN MUC1 MX2 MYBPH MYBPHL MYC MYH10 MYH7 MYO1B MYO1C MYO1F MYO1H MYO3B MYO5C MYOM2 MZB1 NAGA NAGK NANOS1 NAPEPLD NAT10 NBEAL2 NCALD NCAM1 NCBP2AS2 NCF2 NCF4 NCKAP1 NCLN NCMAP NCOA4 NCOR2 NCR2 NDEL1 NDFIP1 NDUFA3 NDUFS2 NECTIN1 NEDD4L NEDD9 NEFH NEIL1 NEK6 NEK8 NENF NET1 NETO1 NEUROG1 NFATC1 NFATC2 NFIC NHERF1 NIBAN3 NID1 NIPSNAP1 NIPSNAP3A NKG7 NKX2-3 NKX3-2 NLRC5 NLRP12 NLRP3 NMU NOG NPBWR2 NPPC NPTX2 NPY NQO2 NR0B2 NR3C1 NRG3 NSG1 NSUN7 NT5M NTMT1 NUAK1 NUBPL NUCLEOLIN NUDT7 NUP160 NXNL2 NXPH2 OAS2 OAT OLIG1 OPA1 OPCML OPRK1 OPRL1 OR10V1 OR4D1 OR4D10 OR52D1 OR5A2 OR6P1 OR6S1 OSM OXER1 OXT P2RX1 P3H1 PADI2 PALD1 PALM3 PANK2 PAQR4 PARP2 PARP8 PAX5 PCDH12 PCDH15 PCDH9 PCED1B PDCD1 PDCD4 PDE10A PDE1A PDE3A PDE4C PDE7A PDE9A PDGFA PDGFRB PDP1 PDZD8 PDZK1IP1 PELI3 PGA3 PGBD5 PGGHG PGLYRP2 PHF19 PHF23 PHLDA3 PIK3AP1 PIK3R5 PIK3R6 PIP5K1B PITHD1 PITPNA PKHD1L1 PKLR PKMYT1 PLA2G2A PLAAT5 PLAT PLAU PLBD2 PLCL2 PLD1 PLD4 PLEKHG1 PLK2 PLPP4 PLPPR3 PLPPR5 PLTP PLXNB2 PLXNC1 PLXND1 PM20D2 PNN POGK POLR2H POLR3B POU2F2 PPARGC1A PPCDC PPFIBP2 PPM1A PPM1F PPM1H PPM1M PPOX PPP1R12B PPP1R14B PPP1R14C PPP1R16B PRAG1 PRCD PRDM1 PRDM11 PRDM12 PRDM16 PRF1 PRG2 PRIM1 PRKAB1 PRKAR1A PRKD2 PRMT2IP PRND PROC PROCA1 PROK1 PROM1 PRPF38A PRR18 PRR5 PRSS36 PRTN3 PSAP PSMB9 PTCHD4 PTGDS PTGFRN PTGS1 PTK2 PTMA PTMS PTPN6 PTPRE PTPRF PTPRM PURG PVR PXDC1 PXDN PYGM QPCT QPRT QTMAN RAB11FIP1 RAB17 RAB21 RAB27B RAB31 RAB3GAP1 RAB3IL1 RAB42 RAB44 RABGGTA RABGGTB RAC2 RAD51AP2 RAD54L RADIL RARA RASD1 RASIP1 RASSF10 RASSF8 RAVER1 RB1 RBM47 RBMS1 RBMS2 RCC1 RCSD1 RETREG1 RFX1 RFX8 RGS13 RHAG RHBDD2 RHBDD3 RHO RHOQ RHPN2 RILP RIN1 RINL RIPOR2 RIPOR3 RMDN3 RNASE1 RNASE12 RNASE2 RNASE3 RNASE6 RNASEH2B RNF123 RNF14 RNF215 RNPEPL1 ROPN1L RORB RPL10L RPN1 RRAGD RRM2 RRP1B RSAD2 RSPH9 RTN3 RTN4 RTN4RL2 RTP4 RTP5 RUNX2 RUNX3 RUSF1 RYR3 S100A10 S100A11 S100A12 S100A9 S100Z S1PR1 S1PR3 S1PR5 SACK1A SACK1D SACK1F SAMSN1 SAP130 SAXO5 SAXO6 SCARB1 SCFD1 SCGN SCIMP SCML4 SCN3A SCNN1A SCRT1 SCT SCTR SCYL1 SDK2 SDSL SEC14L1 SEC14L2 SECTM1 SELENOP SELP SELPLG SEMA3C SEMA3D SEMA4D SEMA6C SEMG1 SEPTIN5 SERF2 SERHL2 SERP2 SERPINA1 SERPINE1 SETBP1 SETD1B SFMBT2 SFRP5 SFTPA1 SGIP1 SH2D3A SH2D3C SH3BGRL2 SH3BP1 SH3BP4 SH3D19 SH3GL3 SHOC2 SHTN1 SIGLEC10 SIGLEC12 SIGLEC8 SIRPB1 SIRPB2 SIRPD SIRT7 SKAP1 SLAMF1 SLAMF9 SLC12A7 SLC14A1 SLC15A3 SLC16A11 SLC16A14 SLC16A3 SLC16A6 SLC17A9 SLC18A2 SLC1A5 SLC20A1 SLC22A11 SLC22A16 SLC22A23 SLC22A4 SLC23A1 SLC25A37 SLC2A12 SLC2A14 SLC2A3 SLC30A7 SLC35B1 SLC35B2 SLC38A8 SLC39A10 SLC39A3 SLC39A4 SLC44A1 SLC45A3 SLC67A1 SLC6A19 SLC6A3 SLC9A1 SLC9C1 SLCO4C1 SLPI SMAD7 SMARCA2 SMIM12 SMIM35 SMIM5 SMLR1 SMOX SMPD1 SMTNL2 SNAI1 SNAPC2 SNED1 SNX21 SNX25 SOCS1 SOCS3 SOX1 SOX21 SOX8 SP110 SP140L SP8 SPAG6 SPDYC SPEF1 SPI1 SPINK2 SPMIP3 SPNS1 SPNS2 SPNS3 SPOCK2 SPON1 SPR SPRED1 SPRED2 SPTA1 SPTB SPTBN1 SPTBN4 SPTBN5 SPZ1 SRF SRPK2 SRRM2 SRSF3 SS18L2 SSNA1 SSTR3 ST18 ST3GAL5 ST6GAL2 ST6GALNAC4 ST6GALNAC6 STAC STAR STEAP3 STEAP4 STK11 STK40 STMP1 STON2 STRBP STUM STX1A STXBP6 SUCLG2 SULF2 SVIL SWAP70 SYDE2 SYNDIG1 SYNGR1 SYTL1 TADA2B TAF1B TAFA5 TAL1 TAMALIN TBATA TBC1D1 TBC1D14 TBC1D4 TBX18 TBX20 TCF15 TCF7L2 TEK TENT5B TESPA1 TFR2 TGM2 TGOLN2 TGS1 THBD THRAP3 THUMPD2 TIFAB TIGD3 TINAGL1 TLCD4-RWDD3 TLDC2 TLE1 TLE2 TLL1 TLR4 TLR5 TLR6 TLR9 TLX3 TM4SF19 TMC6 TMC8 TMEM108 TMEM109 TMEM119 TMEM121B TMEM131L TMEM198 TMEM200A TMEM205 TMEM212 TMEM221 TMEM225 TMEM248 TMEM273 TMEM51 TMEM65 TMEM71 TMEM72 TMEM87B TMEM91 TMEM98 TMPRSS11F TMPRSS3 TNFAIP2 TNFAIP8 TNFRSF10B TNFRSF10D TNFRSF13B TNFRSF14 TNFRSF18 TNFRSF19 TNFRSF1B TNFRSF4 TNFRSF6B TNFSF15 TNFSF8 TNFSF9 TNNI2 TNRC6C TNS1 TOLLIP TOP1MT TOP2A TOPORS TP53BP2 TP53RK TRAPPC10 TRAPPC2L TRAPPC5 TRAT1 TRDMT1 TREM1 TREML2 TRH TRIB2 TRIL TRIM14 TRIM15 TRIM36 TRIM58 TRIM63 TRIM67 TRIM71 TRMT112 TRMT9B TRPM4 TSHZ3 TSPAN18 TSPOAP1 TTI2 TTLL10 TTR TTYH2 TUBB1 TUBB6 TXLNB TXNDC11 TXNDC2 TYMP UBASH3A UBC UBE2E2 UBE2QL1 UBXN10 UBXN4 UCP3 UGT2A3 UMODL1 UNC119 USP20 USP35 USP6NL UST UTP25 VCL VEGFA VILL VNN1 VPREB1 VPS33B VSIR VSTM1 VSTM5 VWA1 VWA5B2 VWF WDR49 WDR81 WEE1 WFS1 WNT5B WNT9A WWTR1 XAF1 XKR4 YARS1 ZBP1 ZBTB18 ZBTB7B ZDHHC22 ZEB1 ZFP36L2 ZFP90 ZMYND15 ZMYND8 ZNF138 ZNF175 ZNF276 ZNF282 ZNF366 ZNF385A ZNF425 ZNF462 ZNF48 ZNF503 ZNF556 ZNF641 ZNF652 ZNF672 ZNF688 ZNF70 ZNF703 ZNF726 ZNF732 ZNF746 ZNF804A ZNF99 ZP1 ZPBP ZRANB1 ZSCAN10 ZSCAN22
Column: BLOODA_ADV-2026-019909-mmc2.xlsx-Table_S9-Unnamed_5

Paper: PMC13682376 (part 2 of 3)
